Gene lists read by software from the paper's tables and supplementary files (Rummagene). Names were converted to human gene symbols, whatever the organism studied; row order is not kept.

Genes (67): ACTG2, AHSP, ALAS2, ALOX15, APOA4, BATF2, CA3, CAMK2N1, CAPN8, CCL4, CD207, CHAC1, CISH, CLEC18C, CST6, CXCL10, DDIT4, DDX60, DISP3, ENPEP, EPSTI1, FGF21, FOS, FOXS1, FST, GABRQ, GATM, GDF15, GSTM3, GTSF1, HERC5, HERC6, HES4, IRF7, ISG15, ISG20, KCNIP3, KCNQ1, LCN2, LGALS2, MATN2, MUC13, MX1, MX2, MYMK, NNMT, NR0B2, NRN1, OASL, OAT, PCK1, PROM1, RIGI, RSAD2, S100A2, SCGB1A1, SCT, SIK1, SNCG, SOCS2, SPP1, SYT17, TCN1, UBA7, UBE2L6, ZBP1, ZNFX1
Column: 12863_2020_918_MOESM3_ESM.xlsx-Table_S6-Unnamed_1
Caption: During the 4 weeks of the experimental period, growth phenotypes and diarrhoea index (DI) [**1**]  Additional file 3: Table S1. Phenotypic (productive) data of all the DLY piglet samples. Table S2. Summary of metabolic parameters in serum samples. Table S3. Differential lipids between the antibiotic and control group. Table S4. Pathway analysis results of these differential lipids by MetaboAnalyst 4.0. Table S5. Data summary of liver transcriptome. Table S6. DEG information by transcriptome data processing. Table S7. KEGG enrichment analysis of DEGs. Table S8. Liver methylome data processing. Table S9. DMRs on different chromosomes based on LHC-BS data processing. Table S10. Primer used in quantitative RT-PCR

Genes (111): ACKR3, ACSL5, ADAT2, AFDN, AKR1C8, AKR1E2, AMOT, APOBEC2, APOOL, ARMCX1, ATP6V0D1, BCAT2, BCL2A1, BEX5, BMP5, BMP7, BPNT2, CAPN3, CDK16, CDK20, CENPI, CHIA, CHPT1, CLTA, CNNM4, COL4A5, CSF1, CUL2, CWH43, DCX, DNAH6, DOK2, DPYS, EFNA1, EHF, EIF2S3, FABP1, FAM161A, FGF16, FNIP2, FXR1, GMPPA, GPAT4, HAL, HEXB, HNF4G, HOXA10, HS3ST3A1, HTR2C, KHDC3L, KIAA0930, LYZ, MAGT1, MME, MORF4L1, MYF5, MYL7, MYO10, NDUFA1, NDUFB11, NKX2-3, NOL11, NPHS2, NR1H3, NSDHL, NYX, OIP5, OTOS, OTUD5, PALMD, PARD3, PCK1, PEG10, PEG3, PHACTR1, POU3F4, PPM1J, PQBP1, PSMD10, PZP, RASGRP4, RBM3, RBMX2, RHOBTB3, RPL34, RTL5, RUNX1, SEBOX, SLA, SLC25A14, SOX30, SPATA21, SPP2, STK38, TAF9B, TCOF1, TF, TIFA, TIMP2, TLR8, TMEM41B, TPO, TRIM26, TSPAN6, TSSK3, TTC36, TTF1, USP11, VDAC1, ZFP57, ZIC3
Column: 12863_2020_918_MOESM3_ESM.xlsx-Table_S9-Unnamed_8

Genes (354): ABLIM2, ACP2, ACTR3B, ACVRL1, ADARB1, ADARB2, ADCY6, AFAP1, AFDN, AGAP1, AGBL4, AGRP, AHSG, AK8, AKR1C8, ALG13, AMOTL1, ANKRD11, ANKRD44, ANKS1B, APOOL, ARHGAP24, ARHGAP25, ARHGAP36, ARHGEF7, ARID1B, ARL4C, ARMCX1, ASAP2, ASB11, ATG4A, ATL2, ATP11C, ATP1A1, ATP1B1, ATP8A1, B4GALNT1, BAHCC1, BCAR3, BCOR, BEX5, BHLHE41, BMI1, BRWD3, BSPRY, BTD, CACNG4, CAPN3, CCDC40, CCDC61, CCDC69, CD4, CD46, CDH13, CDH4, CDIP1, CDK20, CDX2, CELF2, CEP85L, CES1, CETN2, CFAP46, CFAP47, CLIC2, CLUH, COL12A1, COL24A1, COL4A1, COL4A2, COLEC11, CPT1A, CREM, CROCC2, CTBP2, CTNNA1, CTTN, CUX1, CYTH1, DDC, DENND1A, DENND2B, DGKD, DLG2, DLL3, DNAH17, DPYS, DROSHA, DTX2, DUSP22, DYSF, E2F3, EHF, ELF1, ELMO1, ELN, ENTREP2, EPB41L2, EPN2, ESYT2, EXOC2, EXT1, EZR, F10, FABP1, FAM193A, FAM20A, FAM78A, FBH1, FBRS, FBXO17, FNBP1, FOXA2, FOXC1, FOXF2, FOXP1, FPGS, FUBP3, FYN, FZD5, G6PC3, GAL3ST1, GAS6, GCAT, GLA, GLDC, GNAO1, GNAS, GPAT4, GPBAR1, GPC3, GPD2, GZF1, HAGH, HERC3, HNF4A, HNF4G, HOXA1, HOXA10, HOXA3, HPX, HTATSF1, HTR2C, HUWE1, IDS, IFT54, IGF2R, IL17B, IP6K3, IRF2BPL, IRF8, ITIH5, JAKMIP3, JPH4, KCNJ16, KCTD2, KHDRBS3, KIAA0930, KIAA1217, KIF1C, KIF4A, KIRREL3, KLF6, KLHL15, KMT2C, KSR1, LHX9, LPAR1, LRATD2, LRRC8B, LRRC8D, LRRFIP1, LYZ, MACF1, MAP3K4, MAP3K8, MAP7D3, MARK2, MED23, MED24, MEIS1, MEN1, MICU2, MOB3B, MOGAT2, MSI2, MTM1, MYC, MYH10, NADSYN1, NALF1, NCOR1, NDRG1, NECAP2, NEDD4L, NEDD9, NFIL3, NHSL2, NKAP, NR2F1, NR4A2, NTN1, NUSAP1, NXF1, NYX, ODF2L, ORM1, OSR1, OTUD5, OXCT1, PACS1, PACSIN3, PALM2AKAP2, PALMD, PARD3B, PCBP3, PCDH19, PDE10A, PDE1C, PDE4D, PER2, PERP, PEX3, PFN2, PHACTR1, PHF6, PIK3C2B, PIP4K2A, PKLR, PLAGL2, PLCG1, PLEK, PLEKHG3, POLA1, PON2, PPCS, PPID, PRKAG2, PRKCD, PROX1, PRPF18, PRPSAP2, PRRC2B, PSMB9, PXDN, PZP, RAB11FIP3, RAB13, RAB30, RAB33A, RAB9A, RAD51D, RAG1, RALGPS1, RASSF5, RBM10, RBM3, RBMS1, RBMX2, RERE, RGS14, RMND5A, RNF113A, RNF157, RPL39, RPS6KA2, RREB1, RTN4RL1, RUNX3, SACS, SAT1, SEBOX, SERPINE3, SFMBT2, SFT2D1, SGCB, SGCE, SH2D3A, SH3RF1, SHB, SIPA1L3, SLC19A1, SLC22A1, SLC25A25, SLC25A30, SLC2A9, SLC30A8, SLC41A2, SMOC2, SNRNP200, SNU13, SOWAHC, SOX30, SPATA13, SPATC1, SPECC1, SPP2, SSBP3, SSC5D, ST3GAL1, STAG2, STIM1, STK33, STX18, STX3, SUN1, SYT16, SYTL1, TAF1, TAP2, TAT, TBCD, TCF7, TCF7L2, TCFL5, TDRD6, TEN1, TENT4A, TG, THBD, TIMM17B, TIMP2, TMEM132C, TMEM229B, TMEM248, TMEM72, TNFRSF13B, TNFRSF19, TNIP3, TP53I13, TRAPPC9, TSPAN6, TSPYL1, UBAC2, UBE2I, UBE3C, UBE4B, UBL3, UGT1A6, UNC93A, VAV2, WASF3, WDR27, WWOX, XRRA1, ZFP36, ZFYVE27, ZIC3, ZNF341, ZNF423, ZNF581, ZNF711, ZNF777, ZSCAN23
Column: 12863_2020_918_MOESM3_ESM.xlsx-Table_S9-Unnamed_9

Paper: PMC7507292
